Paper: PMC6398525
Source: Rummagene, which extracts columns of genes from supplementary tables. Genes are given as human symbols even where the study used another organism, and not in the table's order.

Column: ACEL-15-1063-s002.xlsx-Sheet1-Unnamed_2
Caption: Table S1 related to Figure 1: Mass Spectrometry Analysis of SIRT1 mRNA binding proteins  Click here for additional data file
Genes (12): ADAR, DHX9, IGF2BP1, ILF3, NKRF, RBM14, RBM39, RPL7, RPS3, RPS6, SRSF1, STRBP
